Paper: PMC5154859
Gene lists read by software from the paper's tables and supplementary files (Rummagene). Names were converted to human gene symbols, whatever the organism studied; row order is not kept.

Column: v1.xml-TABLE_I-Gene
Genes (14): APP, BACE1, COMT, DAOA, DRD1, DRD2, DRD3, DRD4, HTR2A, HTR2C, MAPT, SLC6A3, SLC6A4, SORL1

Column: v1.xml-TABLE_II-Gene
Genes (5): APC2, CNTLN, JAG2, SET, ZFPM1
